Paper: PMC11106035
Source: Rummagene, which extracts columns of genes from supplementary tables. Genes are given as human symbols even where the study used another organism, and not in the table's order.

Column: zcae023.nxml-Table_1-uORF_gene_name
Genes (13): ASNSD1, BLK, CDKN1B, CDKN2A, CHD1L, EPHB1, ERBB2, ERCC5, JAK2, MAP2K6, MYCN, NF2, PTEN
